Gene lists read by software from the paper's tables and supplementary files (Rummagene). Names were converted to human gene symbols, whatever the organism studied; row order is not kept.

Genes (16): AKT3, BACE1, BDNF, GRIA1, GRIA2, GRIN2A, GRIN2B, GSDMD, ITPKB, NLRP1, REST, SIRT1, SV2A, TLR4, UCHL1, VAMP2
Column: ijms-22-13012.nxml--miRNA
Caption: that various miRNAs are involved in regulating Aβ, Tau and neuroinflammation in AD pathology (**Table 2**)  AD-related miRNAs and their targetsmiR-16, miR-17, miR-20a, miR-101, miR-106a, miR-106b, miR-147, miR-153, miR-520cBACE1Cathepsin B, D, SmiR-128SIRT1UCHL1Caveolin-1ITPKBTauRb1miR-7, miR-223NLRP1GSDMDTLR4[125]AKT3miR-26b, miR-206BDNFLIMK1, PUM2RESTSnap25SV2AVAMP2GRIA1GRIA2GRIN2AGRIN2B

Paper: PMC8657443
